Paper: PMC9220295
Gene lists read by software from the paper's tables and supplementary files (Rummagene). Names were converted to human gene symbols, whatever the organism studied; row order is not kept.

Column: NIHMS1696694-supplement-MMC1.xlsx-Up-regulated-Unnamed_1
Caption: full dataset containing all detected genes and their RPKM values can be found in **Table S1**
Genes (385): YES1, PER1, KDM6B, MGLL, NFKBIZ, NUP58, IRS2, MRPL44, ZBTB1, RAB32, HSPA1B, SIRT1, JAM2, NFKBIB, CRY1, ATF3, HMGCS1, HSPB1, CXCL5, DUSP10, CNKSR3, HBEGF, DOT1L, ZC3H12A, PHF1, AFF4, ZC3H12C, TFPI2, LSMEM1, CXCL2, HSP90AA1, REL, JUNB, MSANTD3, DUSP5, HES1, RTN4RL2, ZFAND2A, TICAM1, CRTC2, TP53INP2, NR4A3, H4C3, CALHM6, ERF, GADD45A, SGK1, PLA2G4C, H2AC8, G0S2, HSPA1A, MSMO1, SLC2A3, DKK1, IL6R, BIRC3, DYRK3, NR4A2, TBC1D22B, BHLHE41, AGO2, SCML1, RLF, ARL4C, FAS, TMEM38B, ENO2, NEURL3, PLK2, MCL1, EDNRB, RORA, GCH1, TTC39B, ACKR3, PEA15, KDM3A, ZHX2, PLAU, NEDD4, ANKRD10, IL7, IL32, PTX3, GDNF, RASSF5, ITGA5, SLC25A37, DRAM1, GHSR, MEDAG, UBB, SOD2, BMAL2, CXCL1, HSP90AB1, HSD11B1, SAMD4A, PHLDA2, FOSL1, RIT1, AEN, MRPS6, CKB, RAB3B, LIF, CEBPB, GJC1, ICAM1, PLIN2, WEE1, ATP2B1, H2BC5, CD55, MAPK6, FAM110B, THAP1, HIVEP1, MAPKAPK2, PLOD2, PPP4R4, TIPARP, SEC24A, SMOX, ABL2, CPEB4, FOXC2, JARID2, SLC25A33, RND3, KLF4, CD274, H3C3, MCTP1, CXCL8, EGR1, LONRF3, MAFF, SLC19A2, CREB5, PALM2AKAP2, FLCN, NR4A1, TMEM158, IL11, RRAD, TWIST1, NFKBIE, PDLIM4, PNPLA8, CLCF1, LRP12, DNAJA1, EIF1B, PPP1R15B, LRRC49, KLHL24, NFKB1, MIMS1, NUAK2, STAM, AHI1, NPC1, NAMPT, SMC2, NFKB2, SERPINE1, FOS, SMURF1, DCBLD2, H4C8, SPIRE1, NEU1, CLN8, CD83, TRIM36, BDKRB1, JMJD6, CSRNP1, EREG, CSF3, VEGFA, DDX47, NR1D1, MTSS1, CLDN14, CDKN1C, C11orf96, SLC5A3, HSPH1, RELT, NAV2, GEM, BAZ1A, KLF10, NCEH1, BTG3, NDRG1, USP36, TBX3, HIVEP2, ZBTB43, MICAL2, BAG3, ATP6V1B2, PHLDA1, BHLHE40, USP12, NIPAL4, GNPDA1, CXCL6, NCR3LG1, IRF1, PTGS2, HILPDA, ERN1, RIPK2, DUSP1, IVNS1ABP, STC1, EPG5, TRAF4, UVRAG, JUND, OTUD4, MMP3, RYBP, IER5, TEX10, UAP1L1, RRAGC, PPTC7, TNFRSF12A, SPSB1, PPP1R15A, FAM216B, CCDC71L, MAFG, SRGN, PIM3, PPP3CC, H2BC11, FNIP2, ODC1, HSPA8, EAF1, ADM, JUN, IL6, ATP1B3, WTAP, TNFAIP2, GET4, PTPN1, DNAJB1, CREBRF, TRIB1, NEDD4L, CSF1, TNIP1, TCIM, MXD1, SGIP1, PLAUR, SLC43A3, PGM2L1, ATP6V1C1, TMEM88, AGPAT5, UGDH, PMAIP1, KRTAP1-5, UPP1, SNAPC1, NOCT, ADNP2, CXCL3, ZBTB10, IRAK2, RSRC2, ADAM17, ZFP36, DENND4A, HSPA6, RELB, NMB, ARL5B, CLDN1, STX3, C3orf52, KBTBD2, SPAG9, SERTAD2, ETS1, CHKA, CHORDC1, TBC1D10A, DEDD2, HK2, TAF1D, CPNE8, KLF5, IL1B, BCL6, KLF6, SPHK1, PDK1, MAP2K3, MFSD2A, INHBA, ATP13A3, TM4SF1, CHD2, TRAF1, ETS2, TGIF2, NFKBID, NFIL3, ENTPD7, CYLD, IFRD1, RAB8B, ITPRIP, SDCBP, ARL4A, LDLR, EFHD2, SLC2A1, PDP1, SDC4, GPRC5A, GDF15, CHD1, TNFAIP3, INSIG1, ANGPTL4, UGCG, PLK3, KANSL1L, SLC25A25, RSPO3, NFKBIA, FNDC3B, SLC39A14, TIFA, MMP1, POU2F2, STARD4, FAT1, EGR3, LONRF1, CBLB, LRRFIP1, TNFRSF10B, PTGES, EMP1, CCNL1, GADD45B, IL1A, DUX4, HIVEP3, THOC6, ZBTB21, FOSB, IER3, ZBTB2, CKS2, STX4, MAP3K8, KDM7A, AMPD3, PLEKHB2, TP53BP2, RGS17, RGCC, FST, TNFAIP6, NKX3-1, DUSP8, SLC31A2, PATL1, ADAMTS1, ZBED6, PPIF, PELI1

Column: NIHMS1696694-supplement-MMC1.xlsx-Down-regulated-Unnamed_1
Caption: full dataset containing all detected genes and their RPKM values can be found in **Table S1**
Genes (154): NAE1, IDH1, PSMB6, IFT25, WNT5B, ALDH3A2, MAT2B, SRI, TXNIP, SKIC8, TSEN15, UBA3, PDHB, RPE, STARD7, GOLGA5, IRF2BPL, ADH1B, SCAMP2, MVP, METTL5, BRINP1, UFL1, NDUFA12, TP53, TSNAX, TNFRSF1A, THYN1, AKR1B10, TRIAP1, FTO, NDUFV3, PSMG1, ANGPTL7, CHPF2, CAVIN3, PRRC1, VPS36, TMEM204, LRFN4, TNRC18, SLC35B3, MKRN2, CD248, BBS2, PSMA3, RETREG3, NIPSNAP2, SNRPC, HIBADH, SLC2A10, PSMB3, ABHD10, PCDH18, PARN, PLPP3, GAS1, TXNRD1, EPRS1, KLHDC3, SMARCE1, COG6, PCK2, ADH5, VPS35, FIBIN, EAPP, BET1L, MRPL40, CNPY2, ERH, AHNAK2, UROD, GOSR2, TXNDC9, REXO2, PCMTD2, AGPS, PSAT1, GLT8D1, TRAPPC1, ADCY7, AARS1, ANXA4, ZBED5, CBR1, TSN, C11orf24, TNS2, FBXO38, RPS27L, CASTOR2, CDC123, MRPS23, PDE5A, PSMG4, KITLG, NDUFA9, PCNA, GOPC, TRIM27, CAT, TRAPPC11, MAGEH1, PARP4, EHD3, TIMM8B, AKR1C3, MRPS17, KANK2, ZFYVE21, TTC8, SLC1A5, PREB, MARVELD1, PIK3R1, LMX1B, VPS29, DEPP1, MRFAP1L1, GORASP2, MGAT2, HIKESHI, COX14, PITX2, TRAPPC2L, ZFHX4, STAT2, PPP1R12B, LRIG3, PSMC2, CCDC102B, TBX2, SRXN1, UQCR10, NFU1, ARAP1, NQO1, IRX1, PXK, ACTR10, GCLM, FBXW2, RDH10, SACM1L, ANTXR2, ASNS, FHIP2A, PDGFRA, SUMO1, PSMA4, MXD4, ZNF280D, MNAT1

Column: NIHMS1696694-supplement-MMC1.xlsx-IPA_analysis-Unnamed_0
Caption: full dataset containing all detected genes and their RPKM values can be found in **Table S1**
Genes (1452): GADD45A, GPR32, OGG1, ADRA1D, PTGS2, DEK, IL12B, ADGRF5, STAT6, NFATC3, PTGFR, PARG, BCL3, IL2, CXCR4, SERPINE2, RELA, THRA, CES1, IRF4, BCL2, P2RX4, UNC5B, BDKRB1, CD200, NCF2, TGFA, FBXO11, CSF1, TFAP2A, NPY1R, ITGA5, NCOA3, MAS1, ESR1, OSCAR, EFNA2, CDC73, APEX1, STK11, ARL11, LILRB1, SELL, SIN3A, RPSA, FSHR, GNPAT, TRAF6, PRKD1, S100A9, CTSS, CCL1, VEGFD, IL17F, PTPRJ, GLI3, P2RX7, CDKN1A, NOS1, PSMB8, STX6, BRD2, RELB, TRIM38, ABCD2, CXCL12, S100A7, MEMO1, TAF4, NRTN, CSHL1, TNC, IL36RN, BMP15, MKNK1, CXCR2, AFAP1L2, KLF4, NLRC4, PROK2, IL2RA, VANGL1, AKAP10, FOXC2, ITGA3, ZFP36, PEA15, CLIC4, FANCG, RBM5, CGA, SPHK1, FLT4, HSP90AA1, TRPV1, CTSV, HMGN1, PHB2, VSNL1, GMFG, GDF15, ATP7B, TCIM, SCN1B, SLC1A1, NEUROG1, FN1, LAMA3, LBH, LMNB1, PIN1, CDC14A, M6PR, UCP2, TCF4, ANKRD42, CDK5, TLR9, DDIT3, RPTOR, SP3, VCP, IL18R1, LEF1, MLIP, NSD2, CLEC10A, LGR4, ATF6, CRY1, STARD4, FANCA, LPIN1, ATF2, FGG, REN, ADAMTS12, OPN4, JUNB, AMH, ITCH, RBPJ, IRF8, SYVN1, DRD2, RAMP1, KCNE3, C5AR1, PPP2R5C, ZBTB17, SUPT16H, TOX4, NCOR1, UBE3A, CRADD, IL18, WNT7A, ACVR1B, FAIM, TNFRSF25, FPR2, MST1, ANXA1, PTGES, SPIB, GPNMB, PTH, EFNA3, NOX4, CHCHD10, NGF, SOD2, NEDD9, RHOA, TNIP3, NDFIP1, MAML1, SDC1, VAV1, LRP1, MEF2D, CTSC, KMT2A, PRKDC, CST3, COCH, KITLG, RAMP3, PINK1, CAMP, PKD1, SPINT2, LY96, NPPA, ING4, ADORA2B, CYP7A1, PRKCE, MED7, RPS6KA3, ALOX15B, S100A6, SDC4, IPMK, TRAIP, CCR2, IKBKE, GPC3, SREBF1, S1PR1, ERBB3, REL, MYLIP, ACKR3, DACH1, TFEB, MBD2, KDM5B, LY6E, TRAF7, A2M, C7, ABL1, NBEAL2, SOX1, RPS6KA4, NGFR, ATF3, FBN1, NFKBIZ, PLA2G5, ACSL4, IL3, PARK7, EPHX2, GMNN, TACR1, PRKAA2, CHI3L1, BID, SNAI1, BDNF, IRF1, MERTK, ELF4, EGLN1, SCAP, SRSF3, EIF3E, MTTP, TEAD4, NPC1, COL17A1, IL26, TRPM3, ADAM17, NTRK2, HSPB3, SQSTM1, KRAS, HSPB2, CDH4, BDKRB2, CLDN6, MRGPRX1, YES1, CLEC7A, PIK3CG, STUB1, TIMELESS, CRHR1, TGFBR2, XIAP, ALOX15, IL7, ARNT2, FGF21, NFIL3, LGALS1, LIPE, NCF4, HSPB1, CABIN1, P2RY2, CASP4, MMP14, MELK, PIP5K1A, DUOX1, MET, ATF4, ESRRA, EMD, CAV1, PDK4, STX11, TSC22D1, MAP3K7, HS6ST2, HMGA1, SBDS, SRF, ITGB3, FCGR1A, AREG, NFKBIB, HRAS, JAK2, ELAVL1, AXL, BMP7, HSP90B1, GAS2L3, TGFB1, PLAUR, RHBDF2, BUD23, TBK1, RGS1, FLNA, RPS6KA5, TMEM9B, RNASE2, RIPK2, B4GALT6, LYN, IL17RA, IL25, CHADL, ABCD1, DAGLA, MYBPC1, HDAC1, C5, EGR1, FOXM1, RAB1B, SIRT1, LRRC4C, INHA, OGA, IGF1, SENP6, ASB9, FFAR1, BMP2, KL, MSR1, TGM2, CTSG, PDK2, MYCN, CEACAM6, RAC1, CETP, PER1, HMGN2, AZGP1, PTGS1, ORAI1, DUSP4, FKBP4, PCDH11Y, GATA3, IFNLR1, PLG, CD28, PRTN3, CNTFR, MAPK9, THBS1, PILRB, OLR1, ACSL5, CD99, ID2, ZNF410, CEBPD, CREB1, HIF1AN, INSIG1, ABCB4, CSF2RB, SLC25A5, ZNF385B, NANOG, CDK5R1, HDAC5, GPR84, NPNT, AFP, C6, LECT2, ADM, CAMK2B, CD300LF, IGFBP3, PTPRA, SELE, EHF, SELPLG, TNFRSF13C, GNB1, SMARCB1, TNFAIP8, BIRC2, TFE3, CCN2, NLRP12, SLPI, MEP1A, MAT1A, PLA2G10, SMAD4, COP1, RORA, IL6R, NR4A1, MST1R, FGF14, MAPK14, GPSM3, NR1H2, SPATA2, CD209, LTB4R, TP53, CNMD, NR3C2, APOE, PTPRR, IAPP, ADA, TREM1, TAP1, TMEM184A, B4GALNT1, SOCS3, ERBB2, EDN1, PLK2, CPEB1, IKBKG, MEF2A, NELFB, KLF6, EGF, IL12A, ING1, EPHB1, TSPAN33, GRAP, IL36G, CXCL8, CLTB, SGPP1, FASN, GRSF1, IRAK1BP1, NRP1, NRIP1, ELK1, KDM3A, SH3GLB2, SLC22A3, NFX1, MAP3K14, CCND1, TNFRSF12A, CD163, PLK4, LPAR2, AKT3, BRD4, MUC2, CRY2, MEF2C, LCN2, THY1, ADIPOR1, TANK, IL22RA1, BAG1, PLA2G4A, TNIP1, HTR7, CARD9, CEACAM7, COMMD1, A4GALT, TNFSF12, F7, DUSP14, RAC2, TFF1, CTSK, PROC, ST8SIA1, IRS1, IGFBP7, CLEC4G, F13A1, TXNDC2, NR4A2, KSR2, NCOA2, DDX17, RNASE1, APC, PRC1, ZBED6, STK4, MECP2, EPO, BTK, GABRG2, POU2F2, PPP1R13L, C5AR2, FCGR2A, MAPK8IP2, RSL1D1, PAEP, FGF6, HOXA10, TRAF2, ECSIT, TNFRSF18, PRKAB2, POMC, PIAS1, RBCK1, ATP1A1, PTPN6, MNT, TSLP, LUM, HSD11B1, TREM2, WNT1, FOXO3, PIK3R1, TLR10, F2RL3, LILRA2, TLR6, CCN5, GATA1, NR1H3, PELI1, PRF1, VGLL3, TAF6, EP300, DAPK1, PRKCZ, ITGAM, CX3CR1, CLTA, RCOR1, AURKB, RAB5B, TIRAP, SYK, IL2RG, IL6, LPAR5, CXCL3, MTOR, BAP1, ENPP2, IRAK3, CSF1R, OSTM1, ATG16L1, GFI1, RIPK3, EBF1, FSTL3, KRT14, CD40, NR3C1, RSPO3, IFNAR1, PARP1, RC3H1, TOPORS, DIABLO, MMP3, IRF3, NQO1, PRKAR2B, ELANE, HSPH1, VDR, EIF2AK4, GDNF, MAVS, PTGIR, FLI1, LGALS8, SRC, ITGB2, GDF9, PSEN1, KLKB1, MAP2K7, VRK2, PRKCQ, ARHGAP21, MAP4, FAS, SIGLEC11, IRF2, BTC, NCR2, CMKLR1, TLR4, HDAC6, LCK, PROK1, RNF7, XDH, SHC1, HBP1, IFNA2, NR1D1, POLR2A, SP1, ADORA2A, TXN, CYBA, ARHGDIB, ADORA3, BMPR2, MACROH2A1, IFIT2, TCOF1, NOSTRIN, LRP6, EFEMP1, IL1RN, PAK1, IL17A, COL18A1, GHRHR, KHSRP, IL11RA, EFNA5, HSPA9, PRDX1, NOXO1, PELP1, KLF11, WNT3A, SCN7A, BRAF, INHBA, IL27, TNF, UXT, PHLPP1, PEX14, TAB1, PRDM1, NPPB, CD3E, SH3GLB1, TAL1, CYP4F2, LAMA5, BPI, S100A10, IGF1R, PLAA, INHBC, EZH2, STC1, TBP, THRB, ADIPOQ, NOX1, BIRC3, NFKB2, IL36R, S1PR2, NOD1, ILK, ETV1, CLIC1, RHO, CD14, PARP2, F3, OSM, ATP6V1B1, TNFRSF8, NLRC3, ITIH1, NPC2, CD38, CFB, CEACAM21, POR, RIGI, IL5, AGT, ARRB2, MYB, ELK3, RETN, STAT5A, SLC17A6, TIAM1, MAP2K2, ABCG1, FANCL, IL36B, PTPRC, ADRA1B, BCL10, PRNP, SMAD5, ELK4, CAPN1, TAF4B, PGR, TET2, PIP5K1B, APOA1, PDGFB, IL32, PCSK1, DUSP5, CXCL2, CLEC11A, MED21, PTEN, HDAC4, FGF9, YAP1, BCL2L1, NPVF, IL6ST, HGF, PTK2, NFAT5, STK38, PROCR, KPNB1, ARRB1, LY6K, SPP1, CHRNA7, OTUD7B, NT5E, LAMA4, FANCC, GPER1, HIC1, EIF2S1, IVNS1ABP, IFNGR1, PLEKHA1, TPSG1, KMT5B, RLN2, TLR7, PSMD10, MAP3K3, FKBP5, CCL22, FOSB, PTGER1, FOSL2, MARCHF3, FAT1, GDF11, FEM1A, CASP1, HMGB2, LDLR, SCIMP, GRAMD4, FOXO1, CRHR2, IL1R2, ITGAX, FOXA2, EGR3, S100A8, NELFE, E2F5, DDB2, PRKAA1, MAPKAPK5, MYD88, DLK1, IL1RAPL1, IL18RAP, TRPV4, HOXD10, KLF2, DUSP10, IFIH1, ANGPTL4, TNFRSF9, KRIT1, CHUK, LPAR1, DNAJA3, CD24, PELI3, NME2, ZBP1, ETS2, KLF14, FABP4, PYCARD, GLP1R, CNPY2, RIPK1, GPR132, NAMPT, MAML3, KDM4C, HNRNPA2B1, TRIB2, FOXO4, ID3, RAG2, TBXA2R, AIP, STAT3, SMTNL1, ADRM1, PDGFD, GPS2, MGLL, NOS2, MAPKAPK2, JAG2, SH2D3C, POU4F3, CIC, TGFB3, CLEC4D, IL17C, VEGFA, PRDM5, NR5A2, KIDINS220, PPIF, PTK2B, ASAH1, PLCE1, GSK3B, FSTL1, IL36A, CD40LG, EWSR1, SRSF1, SP100, AGTR1, NR1H4, RNF20, SLC52A1, PSMB9, ASXL2, PRL, FFAR3, RARA, PRSS8, SMAD7, EOMES, PBK, FOSL1, RNF187, PRKCD, CAPN3, LGALS3BP, FCER1G, TIPE2, TCF3, PDPK1, SIM2, SOCS1, STK40, NFKB1, KLB, PPARGC1A, MARK2, ST14, ALOX12, ILF3, HCAR2, RAF1, TOLLIP, HDAC2, TCF7L1, TAC1, CEBPB, HDC, CREBBP, MSTN, YWHAZ, FGF2, GLI2, SIGLEC9, YWHAE, MYADM, TRAF1, DYSF, TFAP2C, ASXL1, MAPK13, PF4, MAP3K8, DLL4, INTS11, CAMK4, IL1RAP, OSMR, GNAQ, BRCA1, MAPK8, C9, IL37, CASP8, ERO1A, ACOX1, BPIFA1, DOCK8, TLR8, ACTL6A, VLDLR, IRAK1, MEFV, DCAF1, SRPK1, CIDEC, IL11, CD44, E2F3, LYL1, SP4, NTS, ANGPT1, TNFAIP3, ITGB4, TP63, GH1, SMAD1, TXNIP, GNB2, SMURF1, RCAN1, NCOR2, STAP2, MMP9, TSC1, SAA1, VAV2, INHBB, MAPK7, IRAK4, NLRP3, SND1, HDAC7, GAB1, DGCR8, IGFBP5, SPDEF, TLR2, E2F4, BCL6, NLRC5, SENP5, HTT, PTPN1, FOLR1, ADCYAP1R1, PDCD4, JAK1, CCL3L3, E2F1, MAP2K4, FGF3, TLR5, LPA, PADI2, PTGER4, SOX3, RUNX1, SIRT6, UPF1, FANCD2, MAP3K10, PKM, IRS2, HECTD3, BMX, IFNG, FABP5, SMAD3, CREM, PDE3B, ERN1, ADRB3, ADAM15, IFNB1, EFNA4, HES1, TYK2, NPSR1, RTKN, SRA1, NOD2, TRIM21, MYOC, PRKCA, CCL2, MXD1, VCAN, ACVRL1, C3, TNFRSF1A, HMOX1, CDK8, SUCNR1, ZNF217, RNF11, F2, HES7, C1QTNF1, IL22, PPP5C, EGFR, VHL, TWIST2, MVP, CCL5, NR1I3, PPARD, PTGER2, TLR1, BCL2L11, ST6GAL1, PLTP, MED1, USF1, MPZ, BHLHE41, SOD1, HIRA, BECN1, LPL, CLU, TWIST1, PLP1, IL1R1, GAD1, NFATC2, XRCC6, ATF7, TGFB2, PCK1, BMI1, EGR2, BMP6, PRKCI, ADAM12, CYP2J2, FYN, HNRNPU, SPARC, MTA1, YBX1, PHB1, TICAM1, FFAR4, AGER, MARCO, TRAF3IP2, HSPA5, F2RL1, HSF1, RUBCN, CCR5, IL27RA, CDK19, BSCL2, NCOA1, PPRC1, PSMB10, NFKBIA, IL4, TRPM2, POU2F1, MAPK12, SASH1, NUPR1, LUC7L3, FGF5, IL10RA, MDGA2, TYRO3, CSF3, PNN, B3GNT2, HIF3A, CITED2, SLC16A3, CYBB, BSG, NFIX, FLT3, EIF2AK1, MAP3K1, LBP, MGAT5, TP73, IKZF2, ATM, ADGRG1, LHCGR, SREBF2, AHR, SLC29A1, SAFB, IKBKB, IGF2, MIF, NOX5, SMPD2, GTF2B, GAB2, ICAM1, LPAR3, CARM1, ITGA9, HS6ST1, NDUFV1, IL13, SKI, IL33R, ELF3, TPSD1, ACVR1C, PRSS2, TIFA, CEACAM5, WNT5A, TLR3, TERT, NLRX1, H1-2, HSPD1, MMP8, LIPG, EREG, FLT3LG, USP7, JUND, EIF2AK2, NEK7, GHR, CYP2C8, CYLD, GNA14, ITGB1, GLRX, HDAC3, ANGPTL2, CALU, STAT5B, IL2RB, SMARCA4, S1PR3, NLRP1, ZC3H12A, RORC, TH, EIF4E, TNFRSF1B, FGFR1, PARP9, ALB, HSPB6, INSR, GPX1, GRN, PELI2, TNFSF11, GNA13, NAB2, MUC1, CXCL6, AGR2, ACTN4, RTN4, RHBDF1, HTRA1, PTX3, C3AR1, NOTCH4, F2R, RGS10, MAPK1, PARD3, SLC2A4, PTPRE, TSC2, CLEC4E, THEM4, CDK11B, CD22, PDCD10, CNR1, ETS1, TPM3, RYR3, POU5F1, JUN, SGPP2, LTBR, PTAFR, XPA, MYC, PRKCB, SIRT3, TIA1, IL15, CLEC6A, HMGB1, PIAS4, NAA30, CRTAP, EPAS1, LEP, IL33, SLC13A1, ESR2, FOXL2, ENG, PDLIM2, JAK3, TRAF3, ADRA1A, MAML2, FGA, REV1, IRAK2, CD47, CX3CL1, NTRK1, DDX5, IL1A, INS, GBA1, DICER1, CSF2, N4BP1, NLRP11, AKT1, SFRP1, TNFSF14, FASLG, SIN3B, SPHK2, IRF9, RYR2, HSPA6, KLK5, PLA2G2D, ABL2, CD80, ABCA1, SUZ12, ANXA2, BCAP31, PLEKHA2, FADD, GZMB, POPDC2, SCD, HBB, CBX7, INSIG2, CBL, H1-1, STAT4, PLAU, TRPA1, MAPK10, TRIM37, NTF4, ITGA8, ZG16, KRT17, OCLN, NFE2L2, TIMP3, ZFP36L1, MYRF, NKX6-1, SIRPA, EZR, FBXO32, CRH, GFRA2, LAMA1, PLA2G2E, MMP10, ARF6, KIT, CTNNB1, CCL11, COPA, CPEB2, FBXW7, SERPINA1, NEK6, SULT1E1, RHOC, IL10, SSRP1, VTN, SFTPD, PILRA, SEMA4A, FCMR, TFRC, CTSB, NOTCH1, SIGLEC7, LILRB4, SERPIND1, FANCF, MMP1, TCL1A, EIF4B, GNA15, FANCE, SHARPIN, WT1, HSF2, TNPO2, CDKN2A, MFSD2A, KDM8, NPM1, AMBP, PAF1, ATF1, MAPT, MAX, DPH5, STAT1, SMPD1, CSK, ZMPSTE24, KISS1, CHD4, EIF2AK3, NFKBIE, SCARB1, RAB7A, UBA1, SLC16A1, CD36, SERPINE1, CDK9, MAPK3, GATAD2B, CRP, ERG, SOCS6, PDE5A, HSPB8, CSTB, HLX, STING1, ATG7, ZFYVE16, SIGIRR, BTG3, PPARA, CEBPA, TNFSF10, PLA2G2A, DNAJB6, BAG4, GAPDH, MXD4, ARNT, SAMSN1, SLC7A11, FOS, ACOD1, SMURF2, ZBTB16, YY1, APP, RASGRF1, GNRH1, TGIF1, ZMIZ1, PTHLH, UCP1, HNF4A, BGN, TNFSF15, SOX2, RBM4, DUSP1, WNT4, TCHP, GCNT1, ARIH2, LEPR, SFTPA1, GPX4, ENTPD2, SATB1, PLAT, VAV3, ENTPD1, PRKRA, GLI1, MAP2K1, LIF, PPARGC1B, CLEC2D, PPARG, CFLAR, TSC22D3, CASP10, NREP, KDM4A, MAP2K3, RET, PMAIP1, HIF1A, PLXND1, IL1B, THBD, NOS3, PGF, CSF2RA, AR, CLOCK

Column: nihms-1696694.nxml--Gene
Caption: cell recruitment (CXCL 1,2,3,8) and activation (CSF-1, CSF-2, CSF-3, IL-11, IL-6, IL1α, IL1β, LIF) (**Table 3**)  Top 30 upregulated genes in Fusarium-infected HCFs based on fold-change compared to uninfected controlsHSPA6CXCL8CSF3CXCL2CXCL3C11orf96TNFAIP3FOSBHSPA1AIL11HSPA1BTFPI2G0S2IL6MFSD2ADNAJB1BIRC3LIFNR4A3IL1ACXCL1NR4A2CLDN14ATF3NFKBIACD83MMP1NIPAL4IL1BTRIM36
Genes (30): CXCL3, HSPA1B, IL11, NR4A2, IL1B, TRIM36, CSF3, DNAJB1, IL1A, MMP1, CLDN14, IL6, LIF, CXCL1, HSPA1A, MFSD2A, CXCL8, C11orf96, TNFAIP3, G0S2, TFPI2, CD83, NIPAL4, ATF3, HSPA6, NR4A3, CXCL2, NFKBIA, BIRC3, FOSB
